Source: Rummagene, which extracts columns of genes from supplementary tables. Genes are given as human symbols even where the study used another organism, and not in the table's order.

Genes (5): ATXN3, UGGT1, PEX26, GAPDH, METTL2A
Column: JCMM-29-e70781.nxml--Primers

Paper: PMC12461418
